Gene lists read by software from the paper's tables and supplementary files (Rummagene). Names were converted to human gene symbols, whatever the organism studied; row order is not kept.

Genes (8): SRC, MMP14, CST6, MMP9, GAPDH, SNAI2, TWIST1, RPLP0
Column: PATH-248-191-s004.docx-0-mRNA_probe
Caption: Table S2. Primer sequences utilized for RT‐qPCR in mRNA studies (mentioned in the supplementary material, Supplementary materials and methods) Table S3. Primer sequences utilized for ChIP‐qPCR validation studies (mentioned in the supplementary material, Supplementary materials and methods) Table S4. Publicly available datasets utilized for analysis (mentioned in the supplementary material, Supplementary materials and methods)  Click here for additional data file

Genes (185): CTSZ, RPS6KA2, ERRFI1, SMIM14, PRKAR2B, CPM, DNHD1, LRSAM1, EPHA4, MAP3K12, NTN4, LIMCH1, COL5A1, PAQR6, CDCA7, TUBB6, THSD7A, BCL6, BMAL2, STK38, ERBB3, ZBED1, CRISP3, EPHB3, RAB33A, SLC9A2, LAMB2, A2ML1, BDKRB1, PTAFR, TPM3, KLF15, GRAMD2A, EPB41L1, BAIAP3, CASP10, PDK2, SULF1, ALDH5A1, G0S2, MCTP2, KCNJ15, CASK, WDR75, DHCR24, ITGB6, TPRG1, DTNA, CTSH, IGF2BP3, BNC1, POLR3G, FGFBP1, FBXW5, OVOL1, SH3KBP1, CMYA5, ABCA5, ADSS1, MYLK, LGALS8, CAMKK1, PTX3, OSBPL6, SERPINB7, REPS2, KIAA1549L, NKD2, GTF2IRD1, ORMDL1, PAG1, NOS1AP, UCP2, RAB31, EHMT1, PEA15, ANGPT1, IGFBP3, NGEF, LYST, PMEPA1, SPON2, MAL, SZT2, IFT140, ENG, SEC16A, LANCL2, CES2, PNMT, EIF5A2, RAB15, BTN3A2, RBM47, DCHS1, CDNF, FAM131B, NIPSNAP2, TCEANC, ACSF2, SNAI2, CCDC154, HTR3A, ZNF608, WBP2, ACSL1, PIPOX, DPEP1, NUTM2A, GASK1B, GGT5, TP53INP2, PLEKHA6, MTUS1, TMC4, IDH1, KCNE1, FBXO32, CCNE1, ATP9B, STRA6, MPL, PPP1R1B, GRHL1, SEMA4A, CDC25A, TIE1, TRPV6, ZNF615, MAML2, SLC11A2, DUSP7, SULT1A1, DYNC1I2, PPP1R16B, ATP8A1, MCM6, RAB5B, GRM5, BBC3, WNT6, AHCYL1, LAD1, PREX1, LHFPL6, POR, CD99L2, LYPD2, MARCKS, PLA2G3, RAPGEF3, FGR, SCX, ASS1, HMGCS2, PBXIP1, PGLS, GPR39, FBXL16, KAZN, PADI1, CCND1, FOXO1, UNC5CL, NTSR1, SLC5A6, PAPLN, PLEKHM1, NAALADL2, TMEM98, MR1, ACVR1, CHSY3, C3, CDK14, ERMP1, GPR68, BCAS3, FBXO46, AGT, FOXO4, MXRA8, ACSS3, CD36, CALD1
Column: PATH-248-191-s003.xlsx-Sheet1-TBX3_promotes_progression_of_pre-invasive_breast_cancer_cells_by_inducing_EMT_and_directly_up-regulating_SLUG
Caption: Table S1. Integrated ChIP‐array and RNA‐Seq data for assessment of direct and overlapping binding sites of TBX3iso1 and TBX3iso2  Click here for additional data file

Paper: PMC6593675
